Paper: PMC9618568 (part 8 of 47)
Source: Rummagene, which extracts columns of genes from supplementary tables. Genes are given as human symbols even where the study used another organism, and not in the table's order.

Column: 41467_2022_34255_MOESM10_ESM.xlsx-PT2-Unnamed_0
Caption: an 80% confidence threshold for low-resolution cell-type assignment to remove heterotypic doublets (Supplementary Fig. **7**)  Supplementary Data 7
Genes (1845): CFAP46, FUT6, DOCK1, IQSEC1, BDKRB2, B3GNT3, SHMT1, CACHD1, ACOXL, PIK3AP1, APOLD1, SLC16A5, PRKCA, COBLL1, IQGAP2, PPFIA3, ZNF43, DMGDH, TUBA1C, PAK6, HOXB4, KCTD1, FUT3, MVP, USH1C, CACNB4, SUGCT, BCAS3, NIPSNAP1, PRLR, LRRC8A, ALDH6A1, UBE2H, FA2H, PHF21B, PTGER3, CAPN2, SYTL2, AGPAT4, GREB1L, NNT, CDHR3, ADRA1B, HAGH, PPARGC1B, HOXD3, GAD1, FAM107B, SCD5, LPIN1, RIOX2, ADORA1, CPAMD8, L3MBTL4, RBBP8, E2F3, DFFB, ENTPD2, LRPAP1, WIPF1, CRIP2, ATP9A, SMAD7, UGT8, ANGPT1, HPN, EPB41L2, GRHPR, FAH, IGSF3, ARID1B, BPHL, FNBP1, GRAMD4, CYTH1, PDZK1, LGALS2, PRKCQ, SLC38A1, GRIK2, ATP7B, EPS15L1, FGGY, MIGA2, CTDP1, UBASH3B, SEZ6, GLYAT, PIP5K1B, CES2, CLRN3, CCDC85C, RNF19A, TNRC6A, MSRA, FAM53B, APBB2, CDK3, LYPD6B, MEF2D, HOXB3, FZD5, RTN4, SLC13A1, ANGPTL4, PIGL, TSKU, BBOF1, SLC12A8, PRKD1, SLC33A2, ARL15, SLC22A7, PDE9A, CERS4, SUMF1, NOL10, PXYLP1, DENND3, CTSH, KIF24, TPD52, MGAM, SCARB1, SNX22, TMEM106A, SFMBT1, SNRPD3, LAMC3, DENND1C, ALDH3B1, MYRF, CD55, PFKP, PHC2, RBP5, SLC22A4, STOX2, PWWP2B, ARPIN-AP3S2, ISYNA1, AKR1A1, MRAS, LNX1, ADORA2A, NIBAN2, BCAS4, MARVELD3, SLC23A3, EDAR, FOS, TSPAN5, CCDC12, HS6ST1, MMP24OS, OSBPL5, EBF1, TAF4B, RAB20, PEPD, CYP4F12, CNTD1, ATXN1, PPARA, ITGA2, UGT1A4, CLCN5, EHD4, TAFA1, ERI3, LMTK2, TRABD2B, UMOD, GPRC5B, TENT5B, AK8, DAGLB, SMARCA2, IQGAP1, MYOF, TBX10, DUSP8, KCNMB2, UST, CUEDC1, FHOD3, BMP1, PCDHA2, SLC6A19, EHF, AMMECR1, FOSL2, DAAM1, AGAP3, SARDH, SVOP, GLT1D1, ANXA4, TMEM178B, ASPG, TLE1, KCTD12, RAP1GAP, PLCB2, GALNT14, CPE, DBH, GRIK4, TUBGCP3, ANO1, KCNK10, TCP11L2, EPB41L4B, SAFB2, DGKB, DTNB, FBLN2, EGF, GALNT10, LRRC8C, STK39, EEF1AKMT3, LRP2, CDK10, GAS1, RNF152, EVPLL, DPEP1, ADAMTS16, LRP8, SERPINF2, LARP1B, DGCR2, PLCB4, TTBK1, ABCA4, CYBA, ADCY8, ARK2C, ARHGEF26, ST18, SERTAD4, PDE1A, PIP4K2A, ENTPD5, TCP11L1, DENND11, SLC37A4, CLMN, SEL1L3, RNF212B, AACS, RAP1GAP2, CLEC16A, AKT2, SCRN2, B4GALNT3, ABLIM1, GALK2, ZDHHC11, EYA2, SSPN, PAQR8, NSG2, KCNN3, SMCO4, RAB11FIP1, TLL1, MEGF9, NR4A1, ADM2, ACACB, TENM4, EIF4E2, FMO5, RNF150, DNASE1, SH3GL2, STX8, CTSB, SLC43A1, DACT2, PDLIM2, RRAGD, SPATA9, FTO, CHST3, GFRA1, GTF3C1, GRM8, PPP2R2B, RPS6KA6, SUSD2, PLS3, FYN, ANPEP, NOL4, MEF2C, DST, CABLES1, BID, ARHGEF18, AZGP1, PIPOX, DAGLA, PROX1, GNB5, RAB31, SCUBE1, THRB, HEXB, CST3, UCN3, PACC1, BAIAP2L1, DNAJC16, SLC5A1, FCGBP, DLEC1, SYNE2, TMEM213, GLI2, GLIS1, COLEC11, DCUN1D4, PIERCE1, SMTN, UNC5CL, BMP6, PBX4, CYTIP, DEAF1, FCHO1, APBA2, PAPLN, ORAI2, TRPM4, SMARCD3, OARD1, GREB1, NEBL, FGF13, AGBL4, KLHL13, OPCML, CPEB3, DDC, LITAF, PNPLA1, HMOX1, RGL1, ATG10, SLC38A12, KHDRBS3, CTTN, PRKCZ, ABTB2, SYNDIG1, FBXO21, PKNOX2, MICAL3, CLIC4, PDE1C, KSR2, CLDN4, ABCC6, KCNC4, TM7SF3, SLC25A48, RELN, SVIL, PTPN9, NCMAP, LIMCH1, SETD7, LTBP4, SQOR, VANGL1, ARHGEF10, ST8SIA6, ME3, DENND2A, CLDN2, INSC, MSH3, MSI2, NEU4, ADAMTS5, COL26A1, CPM, SPATA13, CRADD, SYT13, PDZD2, LRIG1, RASGRF1, SERPINA1, NDST1, ST6GAL1, PLEKHM2, ATP5MC2, P2RX4, PARM1, CES3, SSBP2, TRIB2, RUVBL1, CENPS-CORT, NXNL2, SDK2, ARID5B, SMIM5, DOK5, EVPL, TNFRSF25, HEMK1, STX1B, SATB2, SEC14L2, FLVCR2, POM121, VDR, ATP8B1, NPLOC4, PAX8, SLC2A1, ATP6V0A4, KDM8, SLC5A8, TTC39C, CYP1B1, PEX5L, TREH, FERMT1, SGIP1, MYH9, ZFPM1, CARS1, ANO2, PXN, HMOX2, CDH3, MUC1, SLC26A9, INPP4B, SEMA3C, DMD, SEC14L1, CYP4F3, CRYBG3, POLE, R3HDML, KCNIP3, KCNS3, SPSB1, SLC12A7, ETNK2, FPGT-TNNI3K, RNF213, ATP1B1, PLG, ZC3H7B, CACNA2D3, SLC22A24, PANK4, HLCS, ARHGEF16, PLEKHG3, GHRHR, ACOT6, LDB2, LRRC75B, FAM81A, FNDC3A, DPYSL2, NUCB1, PPM1H, MARF1, BIN1, NRXN2, PCSK6, ZBTB38, USP13, EPHX1, SLC35D2, RCE1, UGT1A10, GUCD1, SLC47A1, NEIL1, LRRN4, CLSTN3, FLOT2, COL19A1, CYRIB, PPP1R37, CCSER1, SSBP3, TNFRSF1A, MGMT, PCDHA4, BFSP1, ESR1, PCDH1, TTLL11, HSD11B2, NHERF1, SGPP2, SLC2A4RG, GLIS2, MYO3B, MCC, SLC19A1, MYO10, GRIP1, PDK4, CADPS2, LANCL2, SLC23A1, TK1, BACE2, SLC7A1, DEFB1, USP20, ENPEP, TTC38, SUSD4, RAP1A, CADM1, ARRB1, ZNF423, FECH, FXYD6-FXYD2, MAL2, ABCA2, RCL1, FGD5, ARSF, ADCY5, ITPR1, NUGGC, SLC43A2, APP, CLPTM1L, KLHL3, LEFTY1, GRB14, TMEM164, ARHGAP24, UGT1A8, MYZAP, CRTC1, ANKRD33B, ITGB5, ARFGEF2, SLC35D4, RPH3AL, CD81, INSR, GPS1, DOCK8, KCNJ15, HIF3A, ATP8B4, CECR2, PLCL1, ASPSCR1, KIF26B, SSTR1, SLC16A9, DCDC2, HOXD10, MORC4, AFMID, TRIM59, SERPINA5, LAMA5, PDHX, RALGPS1, LIME1, LRP6, STIMATE-MUSTN1, ARHGAP26, MAPT, ABCC2, ITPR2, ZNF98, STAM2, LMO7, MYCN, WDR5, PPARGC1A, BIK, EVA1A, UGT1A6, ENTPD8, SYN3, ETNPPL, USP30, FBXW11, DDX31, TPST2, SYT9, TMEM115, NRP1, PLCG2, KSR1, FOXN3, ARHGEF38, SLC2A2, SLC38A8, SCMH1, CTCFL, RAC3, SCAMP2, EIF4G3, OGDHL, MTCL2, NELL1, CHL1, LRP1B, MYRIP, HRG, ASAP1, PLPPR1, ELAPOR1, FOXO3, NFE2L2, POLN, ATP2C1, SPTBN1, CGNL1, MAMDC4, CDH6, TBC1D9, ERRFI1, MTURN, PLAAT3, GSTM5, CWC27, ADAM19, RBFOX2, LTBP2, PRELID2, NR2F1, FAM131C, LCP1, LMTK3, NUAK1, FFAR4, MTHFD1L, SLC22A11, HDAC9, HOXC4, KANK4, MAP4K3, GNAS, ABLIM2, TIAM1, MALRD1, AGFG2, HOXB9, PGAP4, TRERF1, ABCB1, TEAD4, UXS1, BPI, MAPK12, SCLY, TUBB2B, UNC5B, ASIC2, TRPS1, SLC39A8, URGCP, SLC7A8, SH3BP5, CDYL2, GRIN2B, NHSL3, SKAP1, SERPINE2, CCDC102A, SLC25A20, RHPN2, CLNS1A, VGLL4, CERS6, HK1, PROB1, ACO1, MYO5C, BMPR1B, SERPINF1, SORL1, ATP2B4, NFATC1, THSD4, AOPEP, ABHD14A, OMA1, TNR, SORT1, CTBP2, SORD, RHOBTB1, MYO5B, PTER, NRK, MOB1B, EPHB4, ZC3H12D, CDH23, ADGRG1, CDH18, RPS6KA1, ATP8B3, SIAH3, RHOBTB3, KCNQ1, SLC5A12, SLC25A21, CFAP74, LASP1, PCK2, PTPRD, SSH2, ACADL, AQP7, NOTCH3, TMEM200A, DAB2, RNF216, RECQL4, DNAH11, ACAA1, SIM2, PRKG1, TMEM120A, TECPR2, CUBN, ASPNAT, THADA, HIBCH, ST8SIA5, HIP1, RBP4, ALDOB, GPD1, SKI, AK2, ORAI3, MRPL33, IGFBP4, GCOM1, NKAIN2, CAMK2G, ATP10A, FRMD4B, CYFIP2, BCAR3, FGD4, SCARA5, DCLK2, TTYH3, MYO1E, NELFB, FOXP1, NLRP6, ZC3H12A, ANXA11, PITPNC1, ACSM2A, CMIP, MT1F, CORO2B, HOXD8, PITPNM2, GATM, ACE2, GOLM1, IFITM10, TMEM63A, ID1, COL20A1, SLC17A9, HBG2, CYP4A11, RASIP1, AQP11, SLC6A12, CTNNA2, SNX30, C16orf96, EFNA1, SLC5A11, ASB13, ANK2, PACS1, LMNA, ABHD17C, SLC39A5, ENPP6, SLC39A4, IRX5, ACSM5, EMCN, CTXND1, FILIP1L, AOAH, LIPA, MAN2C1, SLC6A18, GLYCTK, MT1G, CYP17A1, HS6ST2, PCTP, CHST13, RMI2, NEDD4L, MAL, HOXB8, ACTG1, ESRRB, KIAA1671, RGS9, CKMT2, SIGIRR, COL4A6, SLC13A2, PAG1, TOX, NDRG1, GPC5, NPNT, SLC25A42, SORBS2, NUDT3, RNF215, SSBP4, NT5DC3, IL17RB, CHN2, ASS1, TRIP11, CCNYL1, FMNL3, UPK1B, MCTP2, HNF4G, BLNK, NSMCE2, NAA11, ARPP21, AMN, TMEM82, SACK1G, DTX4, GPR155, ACY1, FANCA, MRGPRF, CDR2, ACOT13, TUT1, APH1B, WDR1, ADAMTSL1, SCIN, TFAP2A, REXO1, HSPB7, CYB561D2, NRXN3, SPOCK1, STUM, FAHD1, VASH2, HIVEP3, IRAG1, TRAF5, PGAP6, NID2, CREB3L2, PCCA, WDR90, BHMT, MAPK4, SLC24A3, ARHGAP10, GNAO1, ZBED1, SYN2, TBC1D13, SELENOO, FCHSD2, TEAD3, ZNF710, ABHD14B, DEPTOR, TMEM184A, GRHL2, KHDRBS2, SIRPA, UMODL1, SLC22A23, ASIC1, SECTM1, LPAR1, SERPINA6, ZGPAT, DPF3, SEMA4G, AP1M1, DGCR8, GPM6A, REPS2, HAAO, GRM1, HOMER2, PAQR5, NUMB, CYP27B1, CHST15, SQLE, DNAJC6, TNIK, TANC2, ERMP1, MXRA7, STIMATE, SUN2, ADGRL2, IL6R, BAHCC1, SEMA4D, SCRN1, RAB11FIP4, CORO2A, NR4A2, MGAT5, SPTB, COA7, NHSL2, XYLB, THSD7B, NDUFC2-KCTD14, CXXC5, TCF4, MYO16, CLASP1, CDH1, MAST3, NAT9, EXTL3, FKBP5, SRGAP3, APEH, CHST9, ARHGAP8, SOX6, CREB3L1, CACNG3, FIGN, TRPV4, GCM1, EVL, NRTN, BCL9L, EPS8L2, SHTN1, ZNF263, EHHADH, UGT1A7, ABTB3, AMFR, PSD3, GALNT17, PLEKHG5, CAPN15, IDO2, CHAD, DACH1, NLRC5, GALNT2, DNAJC18, VWF, ADAMTS14, EBNA1BP2, BOK, AUH, FAM135B, IPPK, SMIM24, SMIM20, ACVR2B, SUSD3, SREBF2, SORCS2, PTK7, SHROOM3, OSBPL3, PCDH7, PPP1R3G, SLC6A20, PDSS1, SPIDR, PLA2G4F, CDK5RAP2, HS3ST1, MPND, EML2, ZNF532, DYM, MRPS6, AKT3, PREX1, ATXN7L1, CRYL1, RARB, ESRRG, DLGAP1, LGR4, PC, TPH2, SPNS2, PRDM5, TMEM161A, MTHFS, TINAG, WDR18, RNF126, ALPK2, SLC9A1, ANKS1B, KCNJ10, CELSR1, MAPKAPK3, GSDMD, PLPP4, AHDC1, TBC1D2B, SMIM31, CLDN16, DUSP9, ADCY9, MCOLN2, MYO15A, ACSM2B, CASZ1, MTNR1A, PPARG, IGSF22, CFAP161, ATP8A1, PCED1B, SLC44A2, RAB5C, VIT, LINGO2, EFNA5, EFHD1, BBOX1, FXYD2, ESRP1, DUSP15, FGFR4, TRIM2, PCDHA1, STIM1, VSTM5, RECQL5, TMPRSS4, GALNT16, KCTD8, FBLN5, AMOTL1, ADAMTS17, LAMC2, LRRC45, CARD10, BLTP2, PTGR1, GPT, KCNG2, WLS, GAS6, KCNK1, TPCN1, DNAJB5, KLHL14, SMUG1, CNTNAP4, TRPM6, A1CF, TBXAS1, PRKCH, GSG1, RTCB, MOGAT1, CMTM7, COA3, TFCP2L1, STARD13, AKT1, FLNA, DHTKD1, TMEM217, CNDP1, KCNIP1, IL22RA1, ANKIB1, RAD51B, GET4, PAK1, PDZK1IP1, KCNJ5, CACNA1C, ARHGAP27, GPATCH2L, SEPTIN6, SLC34A1, SLC2A12, DNMT3A, EFEMP1, SLC26A1, PAK4, TET1, ZFHX3, FBXL7, TSPAN18, IGFBP7, RARG, SLC14A2, POLR2F, DNAJC22, NFATC2, TSPAN14, MARCHF10, FRS2, CGREF1, NOS1, AGXT2, GPC3, TRAF3, SPAG5, MIOX, KREMEN1, FAM20C, AGT, RCN1, AP3S2, FAM178B, LIN52, GPER1, BCR, MPPED2, TBX2, SIRAL2, BNIP3L, KCNH6, PRKCE, ATP11A, SACK1D, IGSF21, GC, IFNGR2, TRPC7, AP1B1, HSPG2, TMEM72, SLC17A3, DNER, DCPS, SPATA16, TNNI3K, AGXT, ACKR3, SPIRE1, VOPP1, TMPRSS2, RALYL, CSMD2, CDH2, TGFBI, TANC1, VAC14, IQSEC2, C1QTNF3, SLC29A2, SCD, NTRK2, TNFRSF10A, OSBPL6, OBSCN, SNORC, ACSF2, STAT5B, MPST, LAMA3, BARX2, BAIAP2L2, FBXL20, NAV2, LNPEP, AR, GFOD2, KRT7, CA10, GATA3, IL36R, GPR153, EHD1, RNF212, PDPR, HECW2, RGL3, MTSS1, SLC7A9, HAO2, NGEF, ITIH5, SOBP, NAPRT, EPHA4, CDHR5, ALDH3A2, NEK4, DEPDC7, SLC22A10, AK5, FRMD4A, AK4, STK11, FAM107A, HBE1, CMSS1, NPSR1, DRC11, MT1H, ARHGAP18, CAMTA1, LIMS1, CRACDL, ZNF804B, MVB12B, PHLPP2, GCN1, SIK3, ZNF93, C1orf167, SLC8A1, SFRP1, POP1, BCL9, TOLLIP, NUBPL, JADE1, BACH2, PDE8A, CBLN2, ZNF486, EVC, CNOT12, MYO7A, CLCNKA, HAUS7, NEDD9, PITPNM3, PPP1R36, PLEKHG6, S100A2, CHRM3, RASGRP1, WDFY2, TPTE, TRIM38, ELFN2, PPM1L, RORA, CHDH, PYY, RAPGEF3, RSKR, CFAP221, CFAP57, TSPAN7, CDK6, RIN3, MERTK, AGMO, CYB5A, MAFK, FGF9, CUX1, ATPAF2, CAPN3, NR1I3, ARSA, MAF, SLC47A2, FMO1, CAMK1, SCNN1D, SAMM50, LRRFIP1, SH3RF1, AHRR, ESPN, MMP11, SLC2A9, FAM3D, MGAT4A, WSB1, ZEB2, RBKS, EPHA7, TAOK3, SZT2, BCAT2, PRCD, ACSS2, ACOT7, SFMBT2, ACSBG1, DPYS, CAPN12, MAP2K6, SLC6A6, THNSL2, PYGB, HDAC7, ARHGAP42, PLCB1, PMEPA1, SLC2A5, PRKX, ATP1A1, IL17RD, BRD9, SPATA18, RAB11FIP3, PALM2AKAP2, SH3D19, CCDC192, MYO1B, SPNS3, BRINP1, MCRIP2, GNG7, FAM167A, PPP1R16B, EXOSC7, AEBP2, CX3CL1, KHK, FTCD, RIPK4, POR, CPEB4, HES2, C19orf12, LBP, FNDC3B, NTM, ARSB, AMPD3, SPTLC3, ATP6V1B2, RETREG1, GLRX, SLC25A47, XKR6, FAM171A1, AKR1C3, PLXNB2, ASAP3, MAP3K3, SIPA1L3, RIMKLB, GPRIN3, WNK4, MOGAT2, GRAMD2B, TRPM3, NEURL4, TPST1, PRTFDC1, RAB11B, FMN1, IQSEC3, CTIF, RANBP3L, TFAP2B, CA12, DHDH, SEMA5A, LGALS3, MECOM, TSPAN8, CTDSPL, AFAP1L2, PROM2, SPHK2, SLC38A11, SLC5A10, IDNK, ZNF618, METRNL, SLC22A12, SLC44A4, KCNAB2, NSMF, DIO1, MYO1C, VTCN1, TNFSF10, NFIB, HGD, C1orf21, MME, EGFR, SLC66A2, MMP24, FBRSL1, GSS, PPP1R16A, UNC93A, PCDHA3, SLC28A1, CPNE4, RARA, HOXD4, FBP1, ZNF521, SHANK2, RFESD, ATP6V1B1, HOXB7, CDC14B, C13orf42, ACE, SACK1B, DLG5, RAPSN, AHCY, BFSP2, TRAK1, GSAP, MGRN1, DENND6B, TMEM131L, LOXL1, OSGIN1, MLXIPL, MOGAT3, TKFC, CRIP3, CRYM, RGS6, BSND, IL1R2, DENND2B, KCNK5, NOP9, MZB1, RELL1, DIP2C, FARS2, ADK, MACROD1, RGS12, CARHSP1, RRAS2, SHANK3, ELF4, IQCK, DTX1, CLYBL, PLPP3, MAML3, RCAN2, SLC30A8, ABCC4, DLGAP2, NMNAT2, VSNL1, UGT1A3, DYSF, SLC22A15, CPXM2, SDHC, KYAT1, PFKFB3, HNF4A, MSRB1, GGACT, TUBGCP2, ZNF516, SPC24, FOLR3, SLCO4A1, ALDH1A2, CARMIL1, STC2, SNN, EPHX2, ABHD14A-ACY1, BMX, EHMT1, LMO1, EEFSEC, ATG7, LRRC2, ANKS1A, PRR5-ARHGAP8, ADD1, TFEB, DNAH10, PMM2, CDH9, MITF, CTNNAL1, SNAPC2, FIGNL1, MAML2, PRR5L, SCTR, UTRN, HNF1A, AVEN, DLST, RAI1, RIGI, DGKD, RIN2, WNK1, RHEX, MAP7D1, DTNA, ZBTB46, ACMSD, MBNL1, CFAP61, AMDHD2, SEMA6A, GRAMD1B, LHFPL2, SMARCB1, EFHC1, ZNF608, NOS1AP, FOXP2, GALM, UBAP1L, DNM3, MFSD12, ACP3, CLDN10, GPR137B, LYPD6, DPP9, TMTC1, DOLPP1, SLC6A13, LRP5, ITPR3, PKHD1, MBOAT1, TBC1D1, TST, SLC13A3, SEMA6D, ERBB3, NCOA4, G6PC1, TSC22D4, SULF2, MGLL, CLCNKB, SLC48A1, ALDH8A1, ZMIZ1, MAMSTR, ITGA3, NRL, NEK6, MTCL1, AHCYL2, KCNC3, NUDC, ESPNL, NR1H2, TEX26, NFIA, CLTA, PARP4, UNC5C, ZC3H3, TRIM15, SLC7A6, SPTBN5, PHYHIP, OR9Q1, CLSTN2, POLG, PSMG4, MRPL43, TRNP1, SERINC5, ERBB4, PXK, ADGRL3, SGMS1, PRR5, PEMT, DAB2IP, LMTK1, FOXC1, SLC26A6, PAAF1, NIT2, KIRREL1, GSN, AVPR1B, TIMP3, TMEM52B, RIDA, KLHL25, ABLIM3, UPB1, AGMAT, D2HGDH, GNGT1, IL4R, FGFR3, SLC1A1, TMEM45B, TMEM108, CROCC2, B3GLCT, BDH1, EPHB2, NADSYN1, NR3C2, OXR1, MYO7B, ACY3, CALCR, SNX29, MEGF11, SLCO2B1, PRR15, KCNJ3, NEDD4, TXNIP, LDLRAD4, CNDP2, ATP13A3, FGF1, PAQR7, IDH2, TOMM40L, HSPB2, PRICKLE2, NXN, ARNT2, FRMD1, SLC17A1, KNG1, CYYR1, MYO5A, BAIAP2, COL13A1, TIMP2, ZBTB7C, CD9, SCFD2, NLGN1, GLYATL1, PRUNE2, ZDHHC1, CMTM4, INF2, MPDZ, MYOM3, LHFPL3, ATP6V0D2, COA1, TUB, DOK7, FLT3, ALDH2, FAM110B, PARP10, PLB1, PIK3C2B, KIAA1549, SMAD5, P4HA2, C9, SLC60A1, GCDH, MRTFA, SLC27A2, SH3BP4, TBC1D24, DOCK10, VASN, CD109, SLC25A10, CLDN14, EXT1, NFASC, ADAMTS15, SPG7, AQP1, TYMS, ABCC3, ST20-MTHFS, PCK1, NHEJ1, CCDC88C, SLC12A3, MAP3K13, IPCEF1, JHY, SLC12A6, XPNPEP2, AFF1, CPA5, FAM234B, OGG1, ABCA1, SLC12A1, C4orf51, ABAT, KCNJ1, CCDC148, SLC16A7, GGT1, PLCH2, ATP6V0E1, BRD10, SLC16A10, ST3GAL4, GYPC, TEN1, SLC7A13, SUPT6H, IFT88, SAXO4, ENTREP1, IHH, PRDM16, ZNF385D, PRAG1, KIAA1217, PHGDH, SOSTDC1, PHACTR1, PXDNL, GSTK1, ZNF653, UGT1A5, MAB21L4, DDR1, SYT7, PAPPA2, CD37, SS18L1, CYGB, TUSC3, ABCC5, PLEKHG1, GABRB1, CCDC57, TGFBR2, ITPKB, CASR, SLC16A13, ERICH1, UMAD1, BABAM2, GCAT, FRAS1, RTN4RL1, ACSS1, BUB1B-PAK6, WDFY3, WT1, NAGS, NUCB2, UGT1A9, VPS8, DHRSX, KIAA1755, SLC44A3, ACLY, PCYT2, PNPLA3, TSNARE1, SIPA1L1, CSGALNACT1, INPP5J, TTI1, AOX1, GABRG3, TAF4, NPR3, INSYN2B, TLR5, SH3BP2, COL9A3, CAB39, TGFBR3, ABHD6, FLI1, SLC39A14, SH3KBP1, PBX3, TREX2, PPP1R14C, URGCP-MRPS24, ZNF511-PRAP1, ITGB6, CISH, COX14, ITGAL, PALLD, ACO2, GDPD4, CCNJL, CCDC33, TGFBR3L, LAMA1, ARMC2, MAN1C1, CHRNA4, PPIL2, ZNF816-ZNF321P, HOXB6, SLC25A34

Column: 41467_2022_34255_MOESM10_ESM.xlsx-PT3-Unnamed_0
Caption: an 80% confidence threshold for low-resolution cell-type assignment to remove heterotypic doublets (Supplementary Fig. **7**)  Supplementary Data 7
Genes (1007): PARP4, PDGFB, EMILIN2, KNG1, SIAH3, WWP2, PDE8B, HS6ST2, DPEP1, VAV3, CDKAL1, GPR15LG, AKAP12, LHPP, KCNN3, SPMIP2, TMEM132E, FAM174B, ITGB5, SSTR1, APBB1IP, SMUG1, RASGEF1A, GOLM1, PCDH9, CIMAP1B, ADAM19, H2AC8, TMEM52B, SMYD2, CADM1, APOBEC3B, SLC7A5, VARS2, RGS6, SERPINA3, SHISAL2A, DUSP8, CGNL1, TMEM51, ERRFI1, MAP3K3, EBF1, PADI2, SORCS2, PPM1L, EPB41L4B, MTCL3, KALRN, DMD, CLIC1, ATP1A1, BTBD16, H2AC6, RARB, USH1C, PXDC1, TOM1L2, SORL1, MTHFD1L, ABLIM3, TRERF1, CYYR1, WNK1, ZNF83, MAP2K6, BRD4, MGLL, ARHGAP6, MTURN, BOC, ANPEP, TAF4B, FAM3D, JUNB, EVA1C, LMTK2, PROM1, ALDH3B1, ATOH8, BCO1, SPNS3, SIM1, SSH2, RERG, ENO4, TPD52L1, EPHA7, RABGEF1, ITPKB, FLNB, PLA2G4F, DEFB1, PDE1A, STOML1, TTC7A, JAZF1, KIF26B, PDE10A, SACK1B, SEMA6A, GRIN2B, CTIF, EXOC3L4, CALCR, SEL1L3, SLC60A1, ACTN1, DLGAP2, UNC5D, WDR1, ARHGAP42, MICALL2, SFMBT2, EPHA2, LINGO2, MYO1C, TMEM117, SLCO2B1, YPEL2, SLC6A6, VASN, AMPD3, PPL, DNAH11, MEF2C, PHF21B, SUSD4, FOXO6, CAPN12, NFIA, PAK4, TFAP2B, SLC29A3, GPR176, SEMA4A, SLC12A1, RGS9, APBA1, RAB11FIP4, TNFAIP2, NEK6, THADA, MACROD1, ANXA8L1, TMEM213, EGF, DPYD, EPB41L2, GAD1, VANGL1, PTPN4, PREX1, GSDMD, ADAM12, NEURL3, ERBB4, PSORS1C1, ARHGAP22, ETV7, KRT7, SOCS3, PIK3C2B, IGFBP4, TRPM6, PRKG1, RHEX, ZNF385D, COL16A1, FMN1, VCAM1, HRH1, CABLES1, PTK2B, RGS12, ATP6V1B1, RNF152, SLC16A7, INTS3, TTLL5, IFITM10, SEMA5B, ARHGAP26, RHOBTB3, TFCP2L1, OR9Q1, SRL, PRAG1, FRMD4B, RERE, PAPPA, BCL11A, GRAMD1B, LRRN4, ATP8A1, KCNJ15, JAG1, PIP5K1B, TANC2, PFKL, PPARGC1A, SH2B3, SQOR, GATM, TOX, CROCC2, B3GNT5, SPNS2, CD200, PLCL1, UBR3, THSD7A, SUSD1, MLIP, KRT80, GPR137B, CNGB1, ATRN, BNIP3L, PAPPA2, SMIM5, CDH6, C6orf132, EFHD1, SCARB1, ABCC1, STARD8, SOX9, SRCIN1, AJUBA, DOCK11, IRAG1, CELSR1, ANKS1A, SMOX, ST6GALNAC3, DNM1, MYO5C, HMGA2, ADCY1, BMP7, DAB2, LRP1B, SCUBE1, BSND, NAALADL2, B3GNT3, SPARCL1, TPD52, TRIO, CACNB4, NKAIN4, MTMR7, GPC5, SEPTIN6, EHF, EDN2, LTO1, GPRIN3, ALPK2, DEPTOR, PLLP, MYC, CLNK, ATP6V0D2, ILDR2, HOXD10, BMP2, STK39, SATB2, GALNT16, BIRC3, ZNF710, POLR3A, VCAN, COL22A1, ABCG1, NFKB2, MNAT1, SLC5A1, SLC7A7, AKT2, PDP1, PAK6, PDZK1IP1, NCMAP, PTPRO, GNG7, ATP6V0D1, LBR, COBLL1, SLC22A23, ATP6V0E1, ARHGAP10, RNF10, ADGRB2, DACH1, CORO1C, SERTAD2, LNX1, AUTS2, ZYX, NPSR1, ABHD17C, VTCN1, UBR4, MSC, SLC28A1, UST, PLEKHG3, BMP1, BNC2, CDH2, CBX7, MUC1, PRR5L, PLCG2, TRAF3, FYCO1, ABTB3, ZNF267, SLC44A4, MYO1B, SDC2, SH3TC2, SUSD3, TECPR2, IQSEC3, FSTL3, VASH2, TYMP, ADCY9, ADORA1, PLPP4, PIAS4, AR, KRT86, NNT, AGBL4, DUSP10, SMYD4, AVPR1B, SMCO4, FAT1, KIFC3, ABLIM2, SIRPA, OSBPL3, MVB12B, ZNF704, MAMLD1, TLN2, SLC2A12, TMPRSS2, GDF7, PEX5L, SLC43A1, MAPK4, RASEF, HLCS, WNK4, TMEM200A, HAUS7, PARD3, STX1B, BEST3, SFTA2, BACE2, NTN1, FLT1, FREM1, FBLN5, TGFA, GABRB3, SMG6, FGF9, CTXND1, SHROOM2, CLCNKB, ITGB3, PHLDB1, HOXB6, ACOXL, GRIP1, TRIM47, MMP28, CRTC1, CHST15, CPEB3, DBT, MAN1C1, PRKCH, CHDH, CLEC16A, MCTP2, SLCO4A1, HMCN2, OGDHL, SKAP1, CTSB, DOK5, TNFRSF11B, ARSB, PCDH7, TPM1, MARCHF10, IRF8, RHOBTB1, GFRA1, KLHL3, CYFIP2, KLHL29, CA4, ADAMTS17, CPXM2, PIK3AP1, CHURC1-FNTB, EDN1, H2BC5, COG5, NECAB1, RMI2, COA1, AKAP1, KCNK3, ZNF98, TNIK, HK1, AMFR, RANBP3L, SORCS3, TAMM41, SPATA18, STOX2, NUDC, TTYH3, HSPB2, SNTG2, ARHGAP31, SLC7A1, UNC93A, CFAP161, MTR, SLC27A2, SFRP1, SYNPO, PDE9A, PLEKHA2, ENPP1, DNASE1, PLEKHH2, MET, ARHGAP18, CALD1, MALRD1, PPP1R14C, USP13, ATP2C1, EDC3, NFIX, TMEM132D, IL4R, PISD, KLF12, RELN, SUCLG2, PDHX, ST6GAL1, HS1BP3, DACT2, NEDD9, HOXB3, CLCF1, GLIS1, ADM2, B4GALNT3, ICA1, NHERF1, CHRNA4, ETS1, ARID1B, ENOX1, THEMIS2, PDE6B, CBLB, UMOD, POLN, BDKRB2, TNFRSF1A, CELSR2, SEMA6D, APBB2, EPS8, USP31, TPST2, AQP1, MECOM, ANKRD33B, CLDN4, HAVCR1, CA12, TTBK1, CNKSR3, SAMD4A, CTNNA2, LEMD1, INPP5J, IGSF3, CYTIP, CARS1, SPATS2L, PLS3, SPTBN2, MRTFA, GPATCH2L, BAIAP2L1, ENG, CWC27, ZBTB16, NXNL2, MB21D2, CREB3L2, CRTAC1, PDGFA, INHBA, NFKBIZ, LOXL1, PKP1, KDM4C, B3GLCT, APOBEC3A, CFAP90, PDK4, METTL8, VOPP1, SLC35F6, LY6E, THSD4, MAPKAP1, VIM, TUBA4A, ARFGEF3, ZNF532, ZEB2, HS6ST1, VXN, ZFP36L1, PIK3C2G, EMCN, PIWIL4, TMTC1, CENPA, OCA2, DOK7, SERPINA5, FAM110B, DLGAP1, SLC5A10, ABCB1, FIGN, RHPN2, TBC1D9, TRIM67, FOXJ1, RBMS3, BID, MYO3B, SHH, FLVCR2, ANO1, MYEOV, HOXB9, PCCA, TMEM164, ARFGEF2, CRYM, TFAP2A, ABCC5, EDAR, ESRRG, PDZK1, RETREG1, EEIG1, PTGER3, KRT8, ADK, LDB2, ST14, TBC1D24, SEC14L1, COL23A1, SNAP25, TMEM108, EPS8L2, MYO5B, TUB, PPFIBP2, PROM2, GULP1, FOXN3, USP40, UNC13B, SMIM20, TFEB, SLC7A8, NELL1, CSF1, CDH18, SLC43A2, KCNJ1, PGAP6, GGT1, TRAF2, ATP6V1H, SPHK1, DSCAML1, SFXN5, LOXL4, EFNA5, COL12A1, LRP6, CASR, LYPD6, DNAJC11, PGBD5, MYO5A, MSI2, CFAP61, MACC1, DGKI, FBXL17, ACADL, KCTD16, HS3ST4, GDF15, TK2, CHST13, DNAJB5, ADIRF, DOCK10, RASGRP1, ALOX5, VPS13D, GABRB1, RRAGD, A4GALT, CHST11, TMEM217, PTH2R, SSPN, UGT8, PLXNB2, C1QTNF1, GMDS, NOS1, UGT2B7, LIMS1, TSPAN7, SPIRE1, RFTN1, IL6R, SEMA5A, FAM135B, NCEH1, VWF, ASAP2, PXDN, ATF3, SIPA1L3, ANK1, HIVEP2, UNC5B, COTL1, DTX4, SGPP2, UMAD1, ABI3BP, ANKRD9, CNTN1, PLS1, DPYSL2, KCNB1, LYPD6B, MYO10, CAMK1D, TGFB2, ATP1B1, CCDC12, ANO3, ITGB8, AFG2A, MED15, MYT1L, SLC35D4, ST3GAL4, MTHFD1, NR3C2, GABBR1, JHY, LIMCH1, EVC, SLC14A2, PRKCQ, HRG, DNAH8, CRADD, RAD9A, TIAM1, CACNB2, CADPS2, IGF2BP1, LRBA, CREB5, PLCH1, TNFRSF12A, CSGALNACT1, EYA4, GSTM5, SLCO3A1, BIN1, PEX26, JAK1, ST8SIA5, ZC3H12A, XPNPEP1, NR1H2, ADGRG6, ARL15, TRPM3, FAM53B, RNF150, VMP1, TNFSF10, ZNF462, NOS1AP, FBXO21, SPON2, ARHGEF3, IDH2, TFDP2, PCDH15, GPHN, RALYL, GLIPR2, CLCNKA, ADGRL2, IRX3, STAM2, RAB15, PROSER2, TSPAN18, AIF1L, SLC26A9, CERKL, TUFT1, CNNM2, ERMP1, VWA8, NFAM1, THBS1, SYT1, ATP11A, ENTPD4, ANKRD29, FECH, LTBP2, CRISPLD2, DYM, PFKP, LRRK2, GFOD1, BLNK, KLRG2, SLC2A1, CLDN3, WDFY2, GRIK2, FGGY, HOXB7, MLLT1, CUX1, IL22RA1, LFNG, TMEM98, LRRC75B, ASAP3, CDR2, MCC, FBXW11, CCDC192, DNMT3A, PITPNM2, PER2, SPSB4, AFAP1, CAPZB, NEDD4, BMPR1B, CMIP, AK8, ELF3, FADS3, CSMD2, MCAM, AEBP2, SYT7, IL32, TRAF1, QPCT, FTO, OTUD7A, KCTD1, CECR2, GCOM1, BHLHE41, SERPINE2, PLCB1, L3MBTL4, ATP6V0A4, ZBTB7C, CARD10, MYOM3, TTC9, LCMT1, GCNT3, SRGAP3, GPR78, NTRK2, LSAMP, CRB2, MRPS6, ESRRB, MPPED2, PCDH1, FAM184A, BHLHE40, LHFPL2, KCTD14, SERPINA1, RAB5C, FOXP2, KCNJ10, BCL2L14, TSPAN5, DIXDC1, EGFR, SYNJ2, NFIB, SLC1A2, MYBPC2, BCAR1, GPC4, BCR, INPP4B, C12orf75, ROR1, MYRF, BBS9, THRB, PDLIM3, NRG2, MAGI1, BCL9L, CHSY1, FAM222A, MASP1, ALDH1A3, BICD1, CELF5, TSPAN8, SLC38A11, ABCC4, SMAD3, WNT10A, TRAM2, CACNA1C, SYNGR1, SOD2, MYZAP, HOXD3, IGDCC4, PLPPR1, PRUNE2, CAP2, SIM2, RSPH1, FKBP5, ABR, SACK1G, PRKCE, PLEKHH1, RNF144B, RGS3, ADAMTS2, TMEM53, NFKBID, ANTXR1, UGCG, KLF6, TRIM2, GPR160, SLC6A12, C1QTNF6, ACSS1, LPIN2, DENND2B, CCSER1, TNFAIP8, TPH2, SGIP1, PXK, CNTD1, GABRG3, ADGRL3, ENPEP, WNT7B, CX3CL1, ITPR2, ABCC3, ARHGAP27, SLC22A11, AHNAK, CRYAB, ANO2, C16orf96, MBOAT1, SH3BP4, PLEKHG6, LOXL2, CA10, FGD6, DTNB, MPDZ, CASZ1, ACACB, ARHGEF18, HSPB7, PPP1R36, ARHGEF40, RASA3, ZFPM1, TMEM178B, SEMA4D, PKDCC, DTX1, CARHSP1, STX8, HSPB8, RAB31, SERPINF2, CRYBG3, SULT1C4, CLASP1, SNRPD3, CLCN5, SLC25A48, CMTM7, ATP8B1, PCSK6, RBFOX2, COL27A1, GNAL, RIPK4, MMP20, DDC, DHRSX, HOXA9, TCF20, SLFN5, HSD11B2, KIAA1671, FAM167A, COL26A1, BUB1B-PAK6, TPK1, HIP1, MGAT4C, CD9, CLIC4, FGD4, MGAT5, ANKRD55, ENTREP2, HUNK, LGALS2, SLC12A3, HOXA10, PHACTR1, DZIP1, PATJ, JPH2, LDLRAD3, SCMH1, PRDM16, STXBP6, ATP13A3, PLAAT3, UNC5C, LIPC, UGT2A3, DAP, ACP3, TRPM1, PXDNL, PRICKLE1, VIT, IRAK2
